Paper: PMC8202734
Gene lists read by software from the paper's tables and supplementary files (Rummagene). Names were converted to human gene symbols, whatever the organism studied; row order is not kept.

Column: mmc2.xlsx-Markers_UnfilteredForCorrelatio-gene
Caption: each cell type, we recomputed markers to identify genes specifically enriched in each cluster (**Table S1**)  Table S1. Marker genes unique to cell clusters identified in single-nucleus transcriptomes, related to Figure 2Wilcoxon Rank Sum test was used to calculate the significance of differences between cell clusters, and p = 0.05 was used as the threshold. Column titles: avg_logFC, natural log values of average fold changes; pct1, gene expression in the cluster of interests; pct2, gene expression in the rest of cells
Genes (2193): AAK1, AATF, ABCA1, ABCC1, ABCF1, ABHD18, ABI2, ABL1, ABL2, ABR, ABTB3, ACACA, ACBD3, ACBD6, ACIN1, ACLY, ACSL3, ACSS3, ACTB, ACTG1, ACTN1, ACTN4, ACTR2, ACVR1B, ACVR2B, ADAM10, ADAMTS12, ADAMTS18, ADAMTS19, ADAMTS6, ADAMTSL1, ADAMTSL3, ADARB2, ADCY2, ADCY6, ADD1, ADD3, ADGRA3, ADGRB3, ADGRG6, ADGRL1, ADGRL2, ADGRL3, ADGRV1, ADNP, AEBP2, AFDN, AFF1, AFF2, AFF3, AFF4, AFG2A, AFP, AFTPH, AGAP1, AGBL1, AGBL4, AGFG1, AGO1, AGO2, AGO3, AGO4, AGPAT3, AGPAT4, AGRN, AHCTF1, AHDC1, AIG1, AK3, AKAP10, AKAP12, AKAP13, AKAP17A, AKAP8L, AKAP9, AKT3, ALCAM, ALDH7A1, ALK, ALMS1, ALPK3, AMBRA1, ANGPT2, ANK2, ANK3, ANKFN1, ANKFY1, ANKIB1, ANKRD10, ANKRD11, ANKRD12, ANKRD17, ANKRD28, ANKRD36, ANKRD44, ANKS1A, ANKS1B, ANO10, ANO5, ANO6, ANP32A, ANP32B, ANP32E, ANTXR1, ANXA4, AOPEP, AP2A2, AP3B1, AP3D1, APBA2, APBB2, APLP2, APOE, APP, APPBP2, APPL2, ARFGEF1, ARFGEF2, ARFGEF3, ARGLU1, ARHGAP15, ARHGAP17, ARHGAP18, ARHGAP21, ARHGAP24, ARHGAP26, ARHGAP32, ARHGAP35, ARHGAP39, ARHGAP42, ARHGAP44, ARHGAP5, ARHGEF11, ARHGEF3, ARHGEF7, ARID1A, ARID1B, ARID2, ARID3A, ARID4B, ARIH1, ARK2C, ARL15, ARL17B, ARMC2, ARMC3, ARMH4, ARNT2, ASAP1, ASAP2, ASB7, ASCC3, ASH1L, ASIC2, ASTN2, ASXL1, ATAD2, ATAD2B, ATAT1, ATE1, ATF7IP, ATF7IP2, ATG7, ATN1, ATP11A, ATP11C, ATP13A3, ATP2A2, ATP2B1, ATP2B4, ATP2C2, ATP6V1H, ATP8A2, ATP8B1, ATP9A, ATP9B, ATRNL1, ATRX, ATXN1, ATXN2, AUTS2, B4GALT6, BAALC, BAHCC1, BAIAP2L1, BANK1, BAZ1A, BAZ1B, BAZ2A, BAZ2B, BBS9, BBX, BCAM, BCAS3, BCKDHB, BCL2L1, BCL7A, BCL7C, BCLAF1, BCR, BDP1, BICD1, BICRAL, BID, BMPR1A, BMPR1B, BMPR2, BMS1, BNC2, BOD1L1, BPTF, BRAF, BRD1, BRD3, BRD4, BRD7, BRD9, BRSK1, BRWD1, BRWD3, BSG, BTBD9, BTF3L4, C11orf58, C12orf75, C1RL, C1orf35, C8orf34, CABIN1, CACNA1A, CACNA1C, CACNA1D, CACNA2D1, CACNA2D3, CACNB2, CADM1, CADM2, CADPS, CADPS2, CALD1, CALN1, CAMK1D, CAMK2D, CAMKMT, CAMSAP1, CAMSAP2, CAMTA1, CANX, CAPRIN1, CAPZB, CARD11, CARMIL1, CASD1, CASP8AP2, CAST, CASTOR2, CASZ1, CBFA2T2, CBFB, CBL, CBLB, CBLC, CBR4, CBX1, CBX5, CCAR1, CCDC102B, CCDC136, CCDC138, CCDC191, CCDC30, CCDC34, CCDC40, CCDC57, CCDC66, CCDC7, CCDC88A, CCDC88C, CCDC91, CCDC92, CCND1, CCND2, CCNL2, CCNY, CCSER1, CD24, CD2AP, CD46, CD99, CDC14A, CDC14B, CDC25C, CDC42BPA, CDC42BPB, CDC73, CDH1, CDH10, CDH12, CDH13, CDH18, CDH2, CDH3, CDH4, CDH6, CDHR3, CDIN1, CDK11A, CDK11B, CDK12, CDK14, CDK17, CDK19, CDK5RAP2, CDK8, CDKL5, CDR2, CDV3, CDYL, CEACAM19, CECR2, CELF1, CELF2, CENPF, CEP164, CEP170, CEP192, CEP250, CEP295, CEP350, CEP43, CEP83, CERK, CERS4, CERS6, CERT1, CFAP299, CFAP44, CFAP46, CFAP54, CFAP91, CFDP1, CGN, CGNL1, CHAF1A, CHCHD3, CHCHD6, CHD1, CHD1L, CHD2, CHD3, CHD4, CHD6, CHD7, CHD8, CHD9, CHLSN, CHN1, CHRM3, CHST11, CIRBP, CKAP5, CLASP1, CLASRP, CLEC16A, CLIC4, CLIC5, CLINT1, CLIP1, CLIP2, CLSPN, CLSTN1, CLSTN2, CLYBL, CMIP, CMSS1, CMTM8, CNBD1, CNKSR2, CNNM2, CNOT2, CNOT6, CNTN4, CNTN5, CNTNAP2, CNTNAP5, COA1, COBL, COG5, COL18A1, COL25A1, COL26A1, COL27A1, COL4A1, COL4A2, COL4A5, COL4A6, COL6A1, COMMD10, COP1, CPA6, CPEB3, CPLANE1, CPNE4, CRACD, CREB3L2, CREB5, CREBBP, CREM, CRIM1, CRK, CRTC1, CSDE1, CSK, CSMD1, CSMD2, CSMD3, CSNK1A1, CSPP1, CSRNP3, CSTPP1, CTBP2, CTCF, CTDSPL, CTDSPL2, CTIF, CTNNA1, CTNNA2, CTNNA3, CTNNB1, CTNNBIP1, CTNND1, CTNND2, CTPS2, CTR9, CTTNBP2NL, CUL3, CUL5, CUX1, CUX2, CWF19L2, CXADR, CXXC4, CYB5B, CYP20A1, CYTH1, DAAM1, DAB1, DAB2IP, DACH1, DACH2, DAG1, DAPK1, DBN1, DCAF10, DCAF5, DCBLD2, DCC, DCDC1, DCLK1, DCP1A, DCTN1, DCUN1D4, DDB2, DDHD1, DDX10, DDX17, DDX24, DDX27, DDX42, DDX46, DDX5, DDX52, DDX6, DEK, DENND2A, DENND2B, DENND2C, DENND4C, DENND5A, DENND5B, DGKB, DGKI, DGLUCY, DHCR24, DHRS3, DHRS7B, DHRSX, DHX15, DHX36, DIAPH1, DICER1, DIDO1, DIP2C, DKC1, DLC1, DLG1, DLG2, DLG5, DLGAP1, DLGAP2, DMD, DMWD, DMXL1, DNAAF4, DNAAF9, DNAH3, DNAH7, DNAH9, DNAJB1, DNAJB6, DNAJC1, DNAJC5, DNM3, DNMT1, DOCK1, DOCK3, DOCK4, DOCK5, DOCK7, DOCK9, DOK6, DOP1A, DOT1L, DPH6, DPP10, DPP6, DPY19L3, DPY19L4, DPYD, DPYSL5, DRC1, DRC8, DSCAM, DSG2, DSP, DST, DTNB, DYM, DYNC1H1, DYNC2H1, DYNC2I1, DYNC2I2, DYNLL2, DYRK1A, DZIP1L, E2F3, ECE1, EDARADD, EDF1, EDIL3, EEF1A1, EEF1D, EEF2, EEPD1, EFNA5, EGLN3, EHMT1, EHMT2, EIF2B3, EIF3A, EIF3J, EIF3L, EIF3M, EIF4A2, EIF4B, EIF4G1, EIF4G2, EIF4G3, EIF5, EIF5B, ELAPOR2, ELF1, ELF2, ELL2, ELMO1, ELOVL6, EMC10, EMID1, EML4, EMSY, ENAH, ENOSF1, ENTREP2, EP300, EP400, EPB41, EPB41L1, EPB41L2, EPB41L4A, EPC2, EPDR1, EPHA6, EPHB1, EPHB2, EPHB4, EPN1, EPN2, ERBB4, ERBIN, ERC1, ERC2, ERGIC1, ERI3, ERICH1, ESF1, ESRP1, ESRRG, ETFA, ETV6, EVI5, EVL, EWSR1, EXOC2, EXOC3L4, EXOC4, EXOC6B, EXOC7, EXOSC10, EXPH5, EXT1, EYS, EZH2, EZR, FADS1, FADS2, FAF2, FAM107B, FAM110B, FAM117B, FAM133B, FAM13B, FAM168A, FAM168B, FAM171A1, FAM184A, FAM193A, FAM193B, FAM20A, FAM222B, FAM227A, FAM50A, FANCA, FARP1, FARS2, FAT1, FAT3, FBLIM1, FBLN1, FBN3, FBRSL1, FBXL13, FBXL19, FBXL20, FBXL7, FBXO11, FBXO17, FBXO34, FBXO42, FBXW11, FBXW4, FBXW7, FCGRT, FDPS, FER, FERMT2, FGD4, FGD6, FGF12, FGF13, FGF14, FGFR1, FGFR2, FGGY, FHAD1, FHIP1A, FHIT, FHOD3, FIGN, FLNA, FLNB, FLRT2, FMN2, FMNL2, FN1, FNBP1L, FNBP4, FNDC3A, FNDC3B, FNIP2, FOCAD, FOXJ3, FOXK1, FOXK2, FOXO1, FOXO3, FOXP1, FOXP2, FOXP4, FRAS1, FRMD4A, FRMD4B, FRMD5, FRS2, FRY, FRYL, FSCN1, FSTL5, FTH1, FTL, FUBP1, FUS, FUT8, FXR1, FYN, FZD5, G3BP1, GAB1, GAB2, GABBR2, GABRB1, GABRB3, GABRG3, GAK, GALNT1, GALNT13, GALNT17, GALNT2, GALNTL6, GAPDH, GAPVD1, GAREM1, GATA4, GATAD2A, GATAD2B, GCC2, GFRA1, GGA2, GGNBP2, GHR, GIGYF1, GIGYF2, GINS1, GIPC1, GJC1, GLCCI1, GLG1, GLIS3, GLYATL2, GMDS, GMPS, GNA12, GNAQ, GNAS, GNB1, GNG7, GOLGA4, GOLGB1, GOLIM4, GOLM1, GON4L, GP2, GPATCH2, GPATCH4, GPATCH8, GPBP1, GPBP1L1, GPC5, GPC6, GPM6A, GPR137C, GRAMD1B, GRB2, GREB1, GREB1L, GRHL2, GRID1, GRID2, GRIK1, GRIK2, GRIN2A, GRIP1, GRIPAP1, GRK3, GRK5, GRM7, GRM8, GSE1, GSG1L, GSK3B, GTF2F1, GTF2I, GTF3C1, GUCY1A2, GULP1, GYS1, H1-0, H1-10, H1-4, HABP2, HACD3, HDAC1, HDAC2, HDAC4, HDAC8, HDAC9, HDGFL2, HDGFL3, HDLBP, HECTD1, HECTD4, HECW1, HECW2, HELLS, HELZ, HERC2, HHAT, HIBCH, HIF1A, HIF3A, HIPK2, HIVEP3, HKDC1, HLCS, HM13, HMGA1, HMGA2, HMGB1, HMGB2, HMGCS1, HMGN1, HMGN5, HNF4A, HNRNPA1, HNRNPA2B1, HNRNPC, HNRNPD, HNRNPH1, HNRNPK, HNRNPM, HNRNPR, HNRNPU, HOMER1, HOOK2, HOOK3, HP1BP3, HPN, HPSE2, HS3ST4, HS6ST1, HS6ST3, HSD17B12, HSP90AA1, HSP90AB1, HSP90B1, HSPA4, HSPA5, HSPD1, HSPG2, HTATSF1, HTT, HUNK, HUWE1, HYCC1, HYDIN, IDH2, IFNLR1, IFT140, IFT54, IFT74, IFT81, IGF1R, IGF2BP1, IGF2BP2, IGF2BP3, IGF2R, IGSF1, IGSF21, IL1RAPL1, IL1RAPL2, ILF3, ILRUN, IMMP2L, INCENP, INO80, INPP4B, INSR, INTU, INVS, IP6K2, IPO7, IPO9, IQCE, IQCJ-SCHIP1, IQCK, IQGAP2, ITCH, ITGAV, ITGB5, ITPR2, ITSN1, ITSN2, IWS1, JARID2, JAZF1, JMJD1C, JUN, JUND, KALRN, KANK1, KANSL1, KANSL1L, KAT6A, KAT6B, KAZN, KCMF1, KCNB2, KCND2, KCNIP1, KCNIP4, KCNJ3, KCNJ6, KCNMA1, KCNQ5, KCNT2, KCTD1, KCTD8, KDM1A, KDM2A, KDM2B, KDM3B, KDM4B, KDM4C, KDM5A, KDM5B, KDM6A, KHDRBS1, KHDRBS2, KIAA0232, KIAA0319L, KIAA0825, KIAA1217, KIAA1328, KIAA1549, KIAA1671, KIAA1958, KIDINS220, KIF13B, KIF16B, KIF1B, KIF1C, KIF21A, KIF26B, KIF3A, KIF3B, KIF5B, KIF5C, KIRREL1, KIRREL3, KLF12, KMT2A, KMT2B, KMT2C, KMT2E, KNOP1, KPNA1, KPNA3, KPNA4, KRT19, KRT8, KSR2, KTN1, L3MBTL4, LAMA1, LAMA2, LAMB1, LAPTM4B, LARP1, LARP4, LARP4B, LATS1, LCOR, LDLR, LDLRAD3, LDLRAD4, LGR4, LHFPL3, LIG1, LIMCH1, LIMS1, LIN28A, LIN28B, LIN52, LINGO2, LMBR1, LMNA, LMNB1, LMTK2, LONP2, LPP, LRBA, LRCH1, LRCH3, LRMDA, LRP1B, LRP5, LRP6, LRPPRC, LRRC23, LRRC4C, LRRC7, LRRFIP1, LRRFIP2, LRRIQ1, LRRN1, LRRTM4, LSM14A, LSS, LTBP1, LUC7L, LUC7L3, LUZP1, LUZP2, LYPD6, LYPD6B, LYPLA1, MACF1, MACROD2, MACROH2A1, MACROH2A2, MAD1L1, MAGI1, MAGI2, MAGI3, MALRD1, MAML2, MAML3, MAN1A2, MAN2A1, MAP1B, MAP2, MAP2K2, MAP2K6, MAP3K13, MAP4K3, MAP4K4, MAP4K5, MAP7, MAP7D1, MAP9, MAPK1, MAPK10, MAPK4, MAPK6, MAPK8, MAPK8IP3, MARCKS, MARK3, MARK4, MAST4, MAVS, MBD3, MBD5, MBNL1, MBNL2, MBTD1, MCC, MCF2L, MCTP1, MCU, MDGA2, MDK, MDM4, MDN1, MECOM, MECP2, MED13, MED13L, MEGF6, MEIS1, MEIS2, MELK, MET, METAP2, METTL15, MEX3A, MFAP1, MGA, MGAT4C, MGAT5, MGST1, MIB1, MID1, MIDEAS, MIDN, MINK1, MIPOL1, MKI67, MKLN1, MLLT1, MLLT10, MLXIPL, MMP16, MNAT1, MOB1B, MOGAT1, MOK, MORF4L1, MPDZ, MPHOSPH8, MPP7, MPPED2, MPRIP, MPZL1, MRPL28, MRTFA, MRTFB, MSH3, MSI2, MTCL2, MTDH, MTHFD1L, MTSS1, MTUS2, MVD, MYCBP2, MYH10, MYH14, MYH9, MYL6, MYO10, MYO15B, MYO16, MYO18A, MYO1B, MYO1E, MYO3B, MYO5C, MYO6, MYO9A, MYO9B, MYRIP, N4BP2, N4BP2L2, NAA15, NAA16, NAALADL2, NACA, NADSYN1, NALF1, NAP1L1, NAP1L4, NASP, NAV1, NAV2, NAV3, NBAS, NBEA, NBPF20, NCAM1, NCAM2, NCBP3, NCK2, NCKAP1, NCKAP5, NCOA2, NCOA3, NCOR1, NCOR2, NEBL, NECTIN2, NEDD4L, NEFM, NEGR1, NEK11, NELFA, NELL1, NEMF, NEO1, NF1, NFATC3, NFE2L2, NFIA, NHS, NHSL1, NHSL3, NINL, NIPAL1, NIPBL, NKAIN1, NKAIN2, NKAIN3, NKTR, NLGN1, NLGN4X, NLGN4Y, NME7, NMT1, NMT2, NOL10, NOM1, NONO, NOP14, NOP53, NOP56, NOP58, NOS1, NPAS3, NPC1L1, NPEPPS, NPM1, NR2F1, NR2F2, NR3C2, NR5A2, NR6A1, NRCAM, NRDC, NRF1, NRG1, NRG2, NRG3, NRIP1, NRP1, NRXN1, NRXN3, NSD1, NSD2, NSD3, NSMCE2, NSRP1, NSUN6, NT5C2, NTM, NTN1, NUAK1, NUBPL, NUCKS1, NUCLEOLIN, NUDC, NUDCD3, NUDT4, NUFIP2, NUMA1, NUMB, NUP153, NUP160, NUP98, NXN, OBSCN, OCIAD1, ODF2L, OGA, OGDH, OLA1, ONECUT1, ONECUT2, ONECUT3, OPA3, OPCML, OPHN1, ORC2, OS9, OSBPL10, OSBPL8, OTUD7A, OTUD7B, OXR1, PABPC1, PABPC4, PACRG, PACS2, PACSIN2, PAFAH1B1, PAK2, PALLD, PAN3, PANK2, PARD3, PARD3B, PARP1, PARP8, PATJ, PAWR, PAXBP1, PBX1, PCBP2, PCCA, PCDH15, PCDH7, PCDH9, PCLO, PCM1, PCMTD1, PCNT, PCNX1, PCSK5, PCYT2, PDAP1, PDCD11, PDE10A, PDE3A, PDE3B, PDE4B, PDE4D, PDE7A, PDE8A, PDE9A, PDLIM5, PDS5A, PDS5B, PDSS2, PDXDC1, PDZD2, PDZRN3, PEAK1, PEG10, PELI2, PELP1, PEX14, PGCKA1, PHACTR1, PHACTR2, PHACTR4, PHF14, PHF2, PHF20, PHF21A, PHF3, PHIP, PHLDB2, PHLPP1, PHRF1, PIAS1, PIBF1, PICALM, PIEZO2, PIGL, PIGN, PIK3C2A, PIK3C2G, PIK3CB, PIP5K1A, PISD, PITPNB, PITPNC1, PKD2, PKDCC, PKIG, PKM, PKN2, PKNOX2, PKP4, PLCB1, PLCB4, PLCE1, PLCG2, PLCL1, PLCXD1, PLD1, PLD3, PLD5, PLEC, PLEKHA5, PLEKHA6, PLEKHA7, PLEKHA8, PLEKHG1, PLEKHM2, PLPPR1, PLPPR3, PLXDC2, PLXNA2, PLXNA4, PLXNB1, PLXNC1, PNISR, PNN, POGZ, POLA1, POU2F1, POU6F2, PPARA, PPFIA1, PPFIBP1, PPHLN1, PPIG, PPL, PPM1B, PPM1E, PPM1G, PPM1H, PPM1L, PPP1R12A, PPP1R12B, PPP1R13B, PPP1R21, PPP1R9A, PPP2CB, PPP2R1A, PPP2R2B, PPP2R3A, PPP2R5C, PPP2R5E, PPP3CA, PPP4R2, PPP6R2, PPP6R3, PRAG1, PRDM16, PRDM2, PRELID2, PREX2, PRICKLE1, PRICKLE2, PRIM2, PRKACB, PRKAG2, PRKAR1B, PRKCA, PRKCB, PRKCE, PRKCH, PRKCQ, PRKD1, PRKD2, PRKDC, PRKG1, PRKN, PRKRIP1, PROCA1, PROM1, PRP4K, PRPF38B, PRPF40A, PRPF6, PRPF8, PRPSAP1, PRR12, PRR14L, PRRC2B, PRRC2C, PRTFDC1, PRTG, PRXL2A, PSD3, PSIP1, PSMD7, PSME4, PSPC1, PTBP2, PTGES3, PTK2, PTMA, PTMS, PTPN12, PTPN13, PTPN4, PTPN6, PTPN9, PTPRA, PTPRD, PTPRF, PTPRG, PTPRK, PTPRM, PTPRN2, PTPRS, PTPRT, PTTG1IP, PUM1, PUM2, PUM3, PXDN, PXDNL, QKI, QPRT, QSOX1, QTMAN, R3HDM2, RAB10, RAB11A, RAB11FIP1, RAB11FIP3, RAB13, RAB28, RAB2A, RAB3B, RAB3GAP2, RAB40C, RAB6A, RAB7A, RABGAP1L, RABL6, RAC1, RACK1, RAD23B, RAD51B, RAD54L2, RAD9A, RAI1, RAI14, RALGAPA2, RALGPS2, RALY, RALYL, RANBP10, RANBP17, RANBP9, RAP1GAP2, RAPGEF1, RAPGEF2, RAPGEF4, RAPGEF5, RARB, RASA2, RASAL2, RASGEF1B, RB1, RB1CC1, RBBP4, RBBP6, RBFOX1, RBFOX2, RBL1, RBM10, RBM19, RBM25, RBM26, RBM33, RBM39, RBM47, RBM5, RBM6, RBM8A, RBMS1, RBMS2, RBMX, RBPJ, RBPMS, RC3H1, RCC1, RCOR1, RDX, RELN, RERE, RESF1, REST, REV3L, RFC3, RFX2, RFX3, RFX7, RGS12, RGS6, RGS7, RHPN2, RIF1, RIMS2, RIPPLY3, RLF, RNF111, RNF130, RNF144A, RNF145, RNF150, RNF152, RNF157, RNF20, RNF213, RNF216, RNF24, RNF38, RNGTT, ROBO1, ROBO2, ROCK1, ROCK2, ROR1, ROR2, RORA, RPGR, RPH3AL, RPL10, RPL11, RPL12, RPL13, RPL13A, RPL14, RPL18A, RPL19, RPL22, RPL23A, RPL27A, RPL28, RPL29, RPL3, RPL32, RPL35, RPL36, RPL37, RPL37A, RPL38, RPL39, RPL4, RPL41, RPL5, RPL6, RPL7L1, RPL8, RPLP1, RPLP2, RPRD1A, RPRD2, RPS11, RPS12, RPS14, RPS15, RPS19, RPS2, RPS24, RPS25, RPS27, RPS28, RPS29, RPS3, RPS3A, RPS5, RPS6, RPS6KA2, RPS6KA3, RPS8, RPS9, RPTOR, RRAS2, RRBP1, RREB1, RRP1B, RSBN1L, RSF1, RSRC1, RSRC2, RSU1, RTF1, RTN3, RTN4, RTN4RL1, RUFY1, RUFY3, RUNX1, RXRA, RYR1, RYR2, RYR3, S100Z, SACS, SAE1, SAFB, SAFB2, SALL4, SAMD12, SAMD4A, SAMD5, SAP130, SASH1, SBF2, SBNO1, SCAF11, SCAF8, SCAI, SCAMP5, SCAPER, SCD, SCFD1, SCMH1, SCN9A, SDK1, SEC31A, SEC62, SEC63, SELENOF, SEMA3A, SEMA3C, SEMA6A, SEMA6D, SENP5, SENP6, SERBP1, SERINC5, SERPINA1, SERPINF2, SESN3, SESTD1, SET, SETBP1, SETD2, SETD5, SEZ6L, SF3B1, SF3B2, SFMBT1, SFMBT2, SFPQ, SFSWAP, SGCD, SGCZ, SGIP1, SGMS1, SH3D19, SH3PXD2A, SH3PXD2B, SH3RF1, SH3RF2, SHANK2, SHISA9, SHPRH, SHROOM3, SIK2, SIK3, SIL1, SIN3B, SINHCAF, SIPA1L1, SIPA1L3, SKA2, SKAP2, SKI, SLC19A3, SLC20A2, SLC24A3, SLC25A12, SLC25A21, SLC25A33, SLC26A3, SLC2A13, SLC35D4, SLC35F1, SLC35F3, SLC38A1, SLC38A10, SLC39A11, SLC44A1, SLC44A5, SLC4A4, SLC4A7, SLC6A16, SLC8A1, SLC9A9, SLCO5A1, SLIT2, SLIT3, SLTM, SMAD2, SMAD3, SMARCA1, SMARCA2, SMARCA4, SMARCA5, SMARCB1, SMARCC1, SMARCC2, SMC1A, SMC3, SMC5, SMCHD1, SMG1, SMG6, SMO, SMOC1, SMURF1, SMURF2, SMYD3, SND1, SNRNP200, SNRNP70, SNRPN, SNTB1, SNTG1, SNX29, SON, SORCS1, SORCS2, SORCS3, SORT1, SOS1, SOX11, SOX13, SOX2, SOX4, SOX5, SOX6, SPAG16, SPAG9, SPATS2, SPATS2L, SPC24, SPEN, SPG11, SPG7, SPIDR, SPIN1, SPIRE1, SPOCK1, SPPL3, SPRED1, SPRED2, SPTAN1, SPTBN1, SPTLC2, SPTLC3, SREBF2, SREK1, SREK1IP1, SRGAP3, SRP14, SRPK1, SRPK2, SRRM1, SRRM2, SRRT, SRSF11, SRSF3, SRSF4, SSBP3, SSRP1, ST3GAL2, ST6GAL1, ST6GALNAC3, ST8SIA2, STAG1, STAG2, STARD10, STAT5B, STAU1, STEAP1B, STIM1, STK24, STK33, STK38, STMN1, STOX2, STPG2, STRBP, STRN3, STXBP5, SUGCT, SULF2, SUPT16H, SUPT5H, SUPT6H, SUSD1, SUZ12, SVIL, SYN3, SYNCRIP, SYNE1, SYNE2, SYNRG, SYT1, TACC1, TACC2, TAF1, TAF15, TAF3, TAFA1, TAFA2, TANC2, TANGO6, TAOK1, TAOK3, TAX1BP1, TBC1D14, TBC1D16, TBC1D22A, TBC1D5, TBC1D8, TBC1D9, TBCA, TBCD, TBL1X, TBL1XR1, TBL1Y, TCEA1, TCEAL4, TCEAL9, TCF12, TCF20, TCF25, TCF3, TCF4, TCF7L1, TCF7L2, TCOF1, TEAD1, TEAD2, TECR, TENM2, TENM3, TENM4, TENT2, TET1, TET2, TET3, TFCP2, TFDP1, TFDP2, TGFB2, THOC2, THRAP3, THRB, THSD4, THSD7A, THSD7B, TIA1, TIAM1, TIAM2, TIMM23B, TIMP3, TLE1, TLE2, TLE4, TLE5, TLK1, TLK2, TLN2, TMC4, TMCC1, TMEM108, TMEM117, TMEM131, TMEM132C, TMEM132D, TMEM135, TMEM178B, TMEM181, TMEM192, TMEM41B, TMEM63A, TMPO, TMSB10, TMTC1, TMTC2, TNIK, TNKS, TNPO1, TNPO3, TNRC18, TNRC6A, TNRC6B, TNRC6C, TNS3, TOB2, TOP1, TOP2A, TOP2B, TOX, TOX3, TP53BP1, TPD52L1, TPM1, TPM3, TPM4, TPR, TPT1, TPTEP2-CSNK1E, TPX2, TRA2A, TRABD2B, TRAF3, TRAK1, TRAP1, TRIM2, TRIM24, TRIM27, TRIM33, TRIM44, TRIM56, TRIM71, TRIO, TRIOBP, TRIP12, TRPC4, TRPM3, TRPS1, TSC2, TSC22D1, TSEN2, TSHZ2, TSLIG1, TSPAN14, TSPAN18, TSR3, TTBK2, TTC17, TTC28, TTC3, TTC6, TTC7B, TTLL9, TTN, TUBB, TULP4, TUSC3, TUT4, TYW1B, U2SURP, UACA, UBA2, UBA52, UBAP1, UBAP2, UBAP2L, UBC, UBE2D2, UBE2D3, UBE2E1, UBE2E2, UBE2E3, UBE2G1, UBE2G2, UBE2H, UBE2K, UBE2R2, UBE3A, UBE3C, UBN1, UBN2, UBR2, UBR4, UBR5, UBTD2, UBTF, UBXN4, UHRF2, ULK1, ULK4, UNC13B, UNC13C, UNC5C, UNC5D, UNC79, UPF2, UPF3A, UPF3B, USH1C, USH2A, USP10, USP22, USP25, USP3, USP33, USP34, USP36, USP4, USP42, USP47, USP48, USP49, USP54, USP6NL, USP8, USP9Y, UST, UTRN, UTY, VAV2, VCAN, VCL, VEGFA, VEZT, VIL1, VIRMA, VKORC1L1, VMP1, VPS13A, VPS13C, VPS13D, VPS35L, VPS41, VPS54, VTI1A, WAC, WAPL, WDFY3, WDPCP, WDR33, WDR43, WDR70, WDR86, WLS, WNK1, WNK2, WRN, WSB1, WWC1, WWOX, XIAP, XKR4, XKR6, XPC, XPO1, XPR1, XRCC4, XRCC5, XRN1, XRN2, YAF2, YAP1, YBX1, YEATS2, YLPM1, YPEL1, YTHDC1, YTHDF2, YWHAE, YWHAG, YWHAQ, YWHAZ, YY1, ZBTB16, ZBTB20, ZBTB35, ZBTB4, ZBTB46, ZBTB7A, ZC3H12B, ZC3H13, ZC3H18, ZC3H4, ZC3H7B, ZC4H2, ZCCHC7, ZDHHC14, ZDHHC20, ZFAND3, ZFC3H1, ZFHX3, ZFP36L2, ZFPM1, ZFPM2, ZFR, ZFYVE9, ZHX2, ZKSCAN1, ZMIZ1, ZMYM1, ZMYM2, ZMYM4, ZMYND8, ZNF124, ZNF148, ZNF160, ZNF207, ZNF217, ZNF236, ZNF254, ZNF292, ZNF326, ZNF33A, ZNF362, ZNF385D, ZNF398, ZNF423, ZNF43, ZNF462, ZNF512B, ZNF516, ZNF521, ZNF532, ZNF608, ZNF609, ZNF611, ZNF618, ZNF638, ZNF644, ZNF652, ZNF69, ZNF704, ZNF710, ZNF714, ZNF730, ZNF75A, ZNF761, ZNF804B, ZNF827, ZNF83, ZNF846, ZNF91, ZNRF1, ZSCAN5A, ZSWIM4, ZSWIM5, ZSWIM6, ZSWIM9

Column: mmc4.xlsx-Sheet1-Unnamed_0
Caption: pancreas, we checked expression patterns in the Human Protein Atlas (Uhlén et al., 2015; **Table S3**)  Table S3. Expression of organoid-enriched markers in the human pancreas, related to Figure 2Expression of top 20 organoid marker genes in normal human pancreas. Images obtained from Human Protein Atlas (HPA). Column titles: avg_logFC, natural log values of average fold changes; pct1, gene expression in the cluster of interests; pct2, gene expression in the rest of cells. Label for subcellular localization: not reported, data not available in HPA; Exo > Endo, proteins enriched in the exocrine pancreas; Exo = Endo, proteins expressed at similar levels across pancreas; Exo < Endo, proteins enriched in the endocrine pancreas
Genes (35): ADARB2, ANXA4, C8orf34, CADM2, CALN1, CARD11, CDH12, CDH13, CDH6, CNTN5, CSMD1, CTNNA2, CTNNA3, DLG2, EPDR1, EYS, FADS2, GP2, GRID2, HPN, LAMA1, LRP1B, MAGI1, NPAS3, NRG1, NRG3, NRP1, ONECUT3, PCDH15, PDE3A, PPM1L, PRDM16, RBFOX1, SLC4A4, TENM4

Column: mmc3.xlsx-Sheet1-Duct
Caption: The top 20 differentially upregulated or downregulated genes detected in our snRNA analysis (**Table S2**)  Table S2. The top 20 altered genes in duct-like and acinus-like organoids detected by single-nucleus sequencing, related to Figure 2Genes were ranked based on fold changes. The top 20 most upregulated and downregulated genes were selected
Genes (19): ADARB2, ANXA4, C8orf34, CARD11, CDH6, FADS2, GP2, HPN, LAMA1, MAGI1, NRG3, NRP1, ONECUT3, PDE3A, PPM1L, PRDM16, SLC4A4, TENM4, UPP1

Column: mmc3.xlsx-Sheet1-Unnamed_1
Genes (19): ARGLU1, AUTS2, BMPR1B, CALD1, CNTNAP2, DPP6, DSP, EIF3A, FAT3, HSP90AA1, MAP1B, MYH10, NCOR1, NUCLEOLIN, PHACTR1, PTPRD, PTPRT, TIMP3, ZFPM2

Column: mmc3.xlsx-Sheet1-Acini
Genes (18): CADM2, CALN1, CDH12, CDH13, CNTN5, CSMD1, CTNNA2, CTNNA3, DLG2, EPDR1, EYS, GRID2, LRP1B, NPAS3, NRG1, PCDH15, RBFOX1, UPP1

Column: mmc3.xlsx-Sheet1-Unnamed_3
Genes (20): ANKRD11, ARGLU1, CALD1, DSP, EIF3A, HSP90AA1, LUC7L3, MAP1B, MYH10, NUCLEOLIN, ONECUT2, PRRC2C, PTMA, RABL6, RBM25, RERE, SMARCC1, SOX4, TIMP3, TRABD2B
